Gene lists read by software from the paper's tables and supplementary files (Rummagene). Names were converted to human gene symbols, whatever the organism studied; row order is not kept.

Genes (5): VEGFB, VEGFA, NLRP12, CASP8, KDR
Column: ADVS-11-2405834.nxml-Table_3-Human_Gene

Paper: PMC11653709
